Paper: PMC7493642
Gene lists read by software from the paper's tables and supplementary files (Rummagene). Names were converted to human gene symbols, whatever the organism studied; row order is not kept.

Column: fonc-10-01603.nxml--Gene
Caption: patients in the FCCTX group in whom these mutations were detected are summarized in **Table 1**  Detected mutations in the 27 patients of the FCCTX groupATMBRCA1POLERAD50BRCA2POLD1ATRBRIP1BARD1BLMAPCMUTYHMLH3BUB1BGALNT12NTRK1PTCH1CDH1ALKCHEK2AXIN2
Genes (21): ALK, APC, ATM, ATR, AXIN2, BARD1, BLM, BRCA1, BRCA2, BRIP1, BUB1B, CDH1, CHEK2, GALNT12, MLH3, MUTYH, NTRK1, POLD1, POLE, PTCH1, RAD50
